Source: Rummagene, which extracts columns of genes from supplementary tables. Genes are given as human symbols even where the study used another organism, and not in the table's order.

Genes (37): ARC ASTN1 BTG2 CACNA2D3 CADM2 CDC42EP4 CHGA CHGB CHRM3 DBH DLK1 EIF4A3 EYA1 EYA4 FAM163A FGF14 GCH1 GPC6 KCNB2 KCTD16 LRTM1 NCKAP5 NTNG1 OPRM1 PDE1C PROX1 RBFOX1 RET RGS16 RGS5 SAMD5 SEMA6D SLC16A12 SNTG1 TAFA1 TSPYL2 USH2A
Column: Table_1.xlsx-Table_S2-Unnamed_1
Caption: See also in **Table S1**  Clinical information and snRNAseq quality parameters of processed/analyzed samples  Click here for additional data file

Genes (42): ADAMTS19 ASTN2 ATP2B2 BRINP3 C7 CA10 CACNA1B CNTNAP5 COL22A1 COL4A5 CSMD3 DLGAP1 DSCAML1 EPHA5 ERBB4 GREB1L GRIA2 GRID1 HCN1 HS6ST3 ICA1 KCNH8 MGAT4C NCAM2 NKAIN3 PCDH9 PIEZO2 PLCXD3 PTPRO RELN RET RNF175 SLC35F3 SLC6A2 SLIT3 SNTG1 SPOCK3 STRA6 SYNDIG1 THSD7A UNC5C ZNF365
Column: Table_1.xlsx-Table_S2-Unnamed_2
Caption: See also in **Table S1**  Clinical information and snRNAseq quality parameters of processed/analyzed samples  Click here for additional data file

Genes (48): CACNA1C CATSPERT CDH10 CDH12 CNTN1 CTNNA2 EGFLAM EPHA6 FAM135B FAM168A FGF12 FSIP2 GFRA2 GLCCI1 GNA14 GPM6A GPR155 GRIK1 HAND2 HDAC9 KCND2 KCNH7 KCNK9 KCNQ5 KCNT2 KSR2 LARGE1 MAGI2 NAV3 NLGN4Y PCBP3 PCDH15 PCSK2 PDE10A PDE4D PHACTR1 PPFIA2 RALYL ROBO1 SERPINB9 SLC35F3 SRRM4 STK33 SYT1 USP9Y UTY VWA5B2 ZMAT4
Column: Table_1.xlsx-Table_S2-Unnamed_3
Caption: See also in **Table S1**  Clinical information and snRNAseq quality parameters of processed/analyzed samples  Click here for additional data file

Genes (43): APCDD1L ARHGAP42 CACNA1C CCDC6 CLSTN3 DLG5 DPP6 EPB41L3 FAM135B FSTL4 GEM GNA14 IQSEC3 KIAA0513 LOXL2 MTCL1 NCKAP5 NDRG1 PAM PCSK6 PDE3A PMEPA1 PRUNE2 PTPRN RPH3AL RYR2 SERGEF SIK2 SLC18A2 SLC7A5 SLCO5A1 SRRM2 SV2B SYT2 TBL1X TMEM132C TMEM132D TRAPPC9 TTC39C UNC13A ZDBF2 ZNF516 ZNF536
Column: Table_1.xlsx-Table_S2-Unnamed_4
Caption: See also in **Table S1**  Clinical information and snRNAseq quality parameters of processed/analyzed samples  Click here for additional data file

Genes (46): ADCY2 ALK BMPR1B CACNA1A CHGB CNTNAP2 DCC DCLK1 DGKB ENTREP2 ERC2 FHOD3 FSTL5 GABRG3 GPC5 GREB1L GRIA4 GRIK1 GRIN2A GRM7 KCNB2 KCND2 KCNIP4 KCNT2 LRRTM4 MAST4 MYRIP NBEA NEBL NRG1 PDE1C PENK PLCB4 PRUNE2 PTPRK RBFOX1 RIMS1 ROBO1 ROBO2 SEMA6D SLC24A2 SLC38A11 SORCS1 SORCS3 THSD7B USH2A
Column: Table_1.xlsx-Table_S2-Unnamed_5
Caption: See also in **Table S1**  Clinical information and snRNAseq quality parameters of processed/analyzed samples  Click here for additional data file

Genes (48): ACSL1 AOAH B4GALT1 C5AR1 CD163 CD163L1 CD74 CD83 CD86 CELF2 CPM CSGALNACT1 CTSB DOCK2 ELMO1 EMILIN2 F13A1 FCGR2A FMN1 IQGAP2 JDP2 LGMN MCTP1 MERTK MRC1 MSR1 NAMPT NHSL1 NLRP3 NR4A3 PDGFC PDK4 PLXDC2 RAB20 RAB31 RASGEF1B RBM47 RNF144B RUNX1 SAMSN1 SAT1 SLC1A3 SLC9A9 SLCO2B1 SMAP2 SRGN TBXAS1 TLR2
Column: Table_1.xlsx-Table_S2-Unnamed_6
Caption: See also in **Table S1**  Clinical information and snRNAseq quality parameters of processed/analyzed samples  Click here for additional data file

Genes (42): ADAMTS19 C8orf34 CCSER1 CNIH3 CNTN1 CNTN4 DLC1 DNAH14 DOCK3 IGF2BP3 KCND2 KCNH7 KCNQ5 KSR2 LRFN5 MKX NAV3 NLGN4X NLGN4Y NMNAT2 NOL4 NRG3 NSF PPFIA2 PRTG PTPRD RALYL RHBDL3 ROBO1 RYR2 SGCZ SNAP91 SOBP STAC SYN2 TENM1 TENM2 TLL1 USP9Y UTY ZMAT4 ZNF804A
Column: Table_1.xlsx-Table_S2-Unnamed_7
Caption: See also in **Table S1**  Clinical information and snRNAseq quality parameters of processed/analyzed samples  Click here for additional data file

Genes (49): ABCC3 ABLIM1 ABTB2 ADGRL3 ALAS1 AOX1 ATP1B3 C2CD2 CALN1 CCBE1 COBLL1 CYP11A1 CYP11B1 DHCR24 DNER DPP10 DUSP16 ERN1 FARP1 FBXL7 FDX1 FLNB GRAMD1B HSD3B2 LRMDA LUZP2 MAP3K15 MAP3K5 MAPK4 MGST1 NPC1 PAPSS2 PDGFD PDZRN3 PGAP1 PLCG2 PLD1 PRKAR2B PRKG1 PSD3 RBM47 SCARB1 SEMA6A SH3BP5 SLC16A9 SLC23A2 SLIT2 SOAT1 TGFBR3
Column: Table_1.xlsx-Table_S2-Unnamed_8
Caption: See also in **Table S1**  Clinical information and snRNAseq quality parameters of processed/analyzed samples  Click here for additional data file

Genes (47): ABR ADAP2 AP1B1 AXL B4GALT1 C3 CHST11 CIITA CSF1R CSF2RA CTSB CTSZ DOCK2 DOCK4 EPHB2 FAM20C FRMD4A GLUL HMOX1 HSP90AA1 INPP5D ITGA9 KCNQ3 LITAF MERTK MYO1F MYO9B PALD1 PIK3R5 PLAUR PLXDC2 PREX1 RAB20 S100Z SAT1 SFMBT2 SH2B3 SLC43A2 SLCO2B1 ST6GAL1 STAB1 TBC1D22A TBXAS1 TNFRSF1B TRPM2 TTYH3 ZNF710
Column: Table_1.xlsx-Table_S2-Unnamed_9
Caption: See also in **Table S1**  Clinical information and snRNAseq quality parameters of processed/analyzed samples  Click here for additional data file

Genes (47): ADAM23 ADGRB3 ANXA1 ASAP2 BACH2 CDH19 CDH6 CHST9 COBL COL12A1 COL28A1 COL5A2 CSMD1 CTNNA3 CYP7B1 ENOX1 ERBB4 FRAS1 GINS3 GRIK2 HMCN1 HS3ST3A1 IGFBP7 IL1RAP IL1RAPL1 IL1RAPL2 INSC ITGA1 KIRREL3 LRRC7 NEGR1 NFATC2 NKAIN3 NLGN4X NRXN1 PCDH7 PLA2G4A PRICKLE2 PTPN14 PTPRZ1 SAMD4A SEMA3C SLC35F1 SOX6 VCL XKR4 ZNF804B
Column: Table_1.xlsx-Table_S2-Unnamed_10
Caption: See also in **Table S1**  Clinical information and snRNAseq quality parameters of processed/analyzed samples  Click here for additional data file

Genes (44): ADAMTS6 AEBP2 ANK3 CACNB2 CNTN1 CNTNAP4 CTNNA2 DEPTOR DLG1 DLGAP2 EGFLAM FGF12 GFRA2 GLCCI1 GPM6A GRID2 HCN1 HDAC9 IQCJ-SCHIP1 KCND2 KCNH7 KCNQ5 LGR5 LINGO2 MTMR7 NAV3 NLGN4Y NMNAT2 PCDH15 PCDH9 RALYL RBFOX1 SOBP SORBS2 SPOCK1 SRRM4 SYT1 TANC2 TENM2 TLL1 UNC5D VSNL1 ZMAT4 ZNF804A
Column: Table_1.xlsx-Table_S2-Unnamed_11
Caption: See also in **Table S1**  Clinical information and snRNAseq quality parameters of processed/analyzed samples  Click here for additional data file

Genes (47): ABCC8 ACVR1C ANO4 ATP1B1 BICC1 CACNA1E CDC42EP4 CLSTN2 CNKSR2 CNKSR3 DGKB DLG2 ESRRG FRAS1 FRMPD4 GALNT13 GRID2 GRIP1 KCNIP1 LDLRAD4 LINGO2 LRP1B LRRTM3 LRRTM4 NDRG4 NEBL NRG1 NXPH1 PCDH7 PLCL1 PLXNA4 PNMT RELN RGS7 RGS7BP SDK1 SGCD SHISA9 SMOC1 SORCS3 SPOCK1 SUSD4 TBC1D8 TNR USH2A VAT1L ZBTB16
Column: Table_1.xlsx-Table_S2-Unnamed_12
Caption: See also in **Table S1**  Clinical information and snRNAseq quality parameters of processed/analyzed samples  Click here for additional data file

Genes (45): ACTA2 ADAMTS1 ADGRF5 ANO1 ATP10A CALD1 CCDC102B CLMN COL18A1 COL25A1 COL4A1 COL4A2 COL5A3 COL6A2 CRIM1 CRISPLD2 EBF1 EBF2 ENPEP EPS8 FAT1 FN1 GUCY1A2 HEYL HIP1 IGFBP7 LAMA2 LHFPL6 MICAL2 MSRB3 MYH11 NOTCH3 PDE1A PDGFRB PLCL1 PRKG1 PTPRG RBPMS RCAN2 RNF152 SEMA5A SERPINE1 SULF1 TNC UACA
Column: Table_1.xlsx-Table_S2-Unnamed_13
Caption: See also in **Table S1**  Clinical information and snRNAseq quality parameters of processed/analyzed samples  Click here for additional data file

Genes (49): ANO2 ARHGAP29 CA2 CDH13 COL4A1 COL4A2 CPNE5 DOCK9 DYSF EGFL7 EMP1 EPAS1 EPB41L4A ETS1 FLT1 GRB10 HSPG2 INSR ITPRIP JAG1 KALRN KCNN3 KIAA1217 LDB2 MAGI1 MECOM MYO1E NDRG1 NOX4 PECAM1 PITPNC1 PLEKHG1 PLPP1 PLPP3 PLVAP PLXNA2 PRKCH PTPRB PTPRG RAPGEF5 RASGRF2 RGCC SHANK3 SLCO2A1 SORBS1 ST6GALNAC3 TIMP3 VWF WWTR1
Column: Table_1.xlsx-Table_S2-Unnamed_14
Caption: See also in **Table S1**  Clinical information and snRNAseq quality parameters of processed/analyzed samples  Click here for additional data file

Genes (49): ADAM19 AKNA ANKRD44 AOAH ARHGAP15 BCL11B BCL2 CARD11 CCDC88C CCND3 CD247 CD96 CDC14A CDC42SE2 CELF2 CHST11 ETS1 FYN GRAP2 IKZF1 IKZF3 IL7R ITGAL ITK MBNL1 P2RY8 PARP8 PIP4K2A PITPNC1 PRKCB PRKCH PRKCQ PTPRC RASA3 RCSD1 RHOH RIPOR2 RUNX1 SAMD3 SEMA4D SKAP1 SLFN12L STK10 SYTL3 TC2N THEMIS TNFAIP8 ZFP36L2 ZNF831
Column: Table_1.xlsx-Table_S2-Unnamed_15
Caption: See also in **Table S1**  Clinical information and snRNAseq quality parameters of processed/analyzed samples  Click here for additional data file

Genes (49): ADGRF5 ADGRL4 ANO2 BTNL9 CA4 CALCRL CAVIN2 CD9 CNN3 COL8A1 DHRS3 DNASE1L3 EMCN EPAS1 FLT1 GALNT18 HIF3A HSPG2 IGFBP5 KALRN KCNIP4 KIAA1217 LDB2 LIFR LNX1 MEIS2 NFIB NOSTRIN PKHD1L1 PLAT PLEKHG1 PLPP1 PLPP3 PLVAP PTPRB PTPRG SEC14L1 SHANK3 SLCO2A1 SNED1 SPARCL1 SPRY1 ST6GALNAC3 TACC1 TEK TGFBR2 TIMP3 VWF ZBTB16
Column: Table_1.xlsx-Table_S2-Unnamed_16
Caption: See also in **Table S1**  Clinical information and snRNAseq quality parameters of processed/analyzed samples  Click here for additional data file

Genes (49): ABR ANKH CABLES1 CMIP CSF2RA DOCK4 EEPD1 ELL FAM107B FMNL2 GNA12 GPR137B HPCAL1 ITGAX ITPKB JARID2 LGMN LITAF MB21D2 MITF MRC2 MYO9B PFKFB3 PLAUR PPARD PRKAG2 PSAP RAB20 RAB31 RAB7B RAPGEF1 RASA3 RUNX1 SAT1 SDC2 SDS SH2B3 SIPA1L1 SLC16A10 SLC43A2 TFRC TGFBI TNFRSF1B TTYH3 TYMP UBASH3B UST VAV2 ZNF331
Column: Table_1.xlsx-Table_S2-Unnamed_17
Caption: See also in **Table S1**  Clinical information and snRNAseq quality parameters of processed/analyzed samples  Click here for additional data file

Genes (42): ABCA8 AKAP12 ALK ANK3 ARAP2 ARHGAP24 ARHGEF26 ASAP2 C10orf90 CDH19 CHL1 COBL COL21A1 COL28A1 FOXO1 FRMD5 GINS3 GLI3 GPM6B GRIA1 GRIK3 IL1RAPL1 KIAA1217 KIRREL3 KLHL29 LRRC7 NAALADL2 NEGR1 NRXN1 PAPPA PRIMA1 PTPRZ1 RALGPS2 ROR1 SAMHD1 SCN7A SEMA3C SHISA9 SLC35F1 ST6GALNAC5 TMEM71 XKR4
Column: Table_1.xlsx-Table_S2-Unnamed_18
Caption: See also in **Table S1**  Clinical information and snRNAseq quality parameters of processed/analyzed samples  Click here for additional data file

Genes (47): ADAM23 ANXA1 ANXA2 ASAP2 BACH2 BCL2 CD44 CDH19 CDH6 CLIC4 COBL COL12A1 COL15A1 CREB5 CTNNA3 CYP27C1 DENND2A EMP1 ENOX1 ERBB4 FNDC1 GINS3 GLIS3 HMCN1 IL1RAP IL1RAPL2 KIRREL3 LMNA MAP4 NFATC1 NFATC2 NRXN1 NUDT4 P3H2 PDGFA PGM2L1 PLA2G4A PLAT PMEPA1 RFX2 SAMD4A SEMA3C SYNPR TGFB2 TMEM71 XKR4 ZNF804B
Column: Table_1.xlsx-Table_S2-Unnamed_19
Caption: See also in **Table S1**  Clinical information and snRNAseq quality parameters of processed/analyzed samples  Click here for additional data file

Genes (49): AKAP12 ANK3 ANKH APBA1 ARFGEF3 ASIC2 BASP1 BEND7 CCDC6 CDH12 CNTN4 CTNNA2 CTNNAL1 DPP6 EPB41L3 GFPT1 GNAS GNG4 HRK HYCC1 IQCJ-SCHIP1 KAZN KCNH7 KCNIP4 KCNQ5 LGR5 LHFPL6 LONRF2 MAMDC2 MAP7 NCKAP5 NXPH1 PCBP3 PDE3A PDE4D PDLIM3 PTPRK ROBO1 RYR2 SGCZ SIK2 SNAP25 SOBP STXBP1 SYN3 TCERG1L TMEM132C TMEM132D UNC5D
Column: Table_1.xlsx-Table_S2-Unnamed_20
Caption: See also in **Table S1**  Clinical information and snRNAseq quality parameters of processed/analyzed samples  Click here for additional data file

Genes (49): ANO2 CA2 CDH13 CDK17 CPNE5 DOCK4 DOCK9 DYSF EFNB2 EGFL7 EPB41L4A FLI1 FLT1 GRAMD1B GRB10 HECW2 INSR IVNS1ABP KCNK5 KCNN3 KCNQ1 LDB2 MAGI1 MCF2L MECOM NDRG1 NOX4 P2RY8 PCDH17 PDE4D PDGFD PECAM1 PITPNC1 PLCB1 PLD1 PLPP3 PLXNA2 PODXL PRKCH PTPRE RAPGEF1 RASGRF2 RASGRP3 RGCC SHANK3 SLCO2A1 TCF4 VWF WWTR1
Column: Table_1.xlsx-Table_S3-Unnamed_1
Caption: See also in **Table S1**  Clinical information and snRNAseq quality parameters of processed/analyzed samples  Click here for additional data file

Genes (47): ACTA2 ANO1 ATP10A CACNA1C CALD1 CCDC102B CCDC3 CLMN COL1A1 COL25A1 COL5A3 COL6A2 COL6A3 CRISPLD2 DCLK1 EBF1 EBF2 EDNRA ENPEP EPHA3 EPS8 FAT1 FN1 FRY GEM GLI2 GUCY1A2 HEYL LAMA2 LHFPL6 MICAL2 MYH11 NOTCH3 PDE1A PDE3A PDGFRB PLCL1 PLXDC1 PRKG1 RCAN2 RNF152 SLCO3A1 SLIT3 SULF1 TBX2 TNC UACA
Column: Table_1.xlsx-Table_S3-Unnamed_2
Caption: See also in **Table S1**  Clinical information and snRNAseq quality parameters of processed/analyzed samples  Click here for additional data file

Genes (48): ABTB2 ADAM23 AGAP1 AKAP6 ANXA2 BACH2 CADM1 CADM2 CD44 CDH6 COBL CREB5 CYP27C1 DOCK8 ENOX1 ERBB4 FNDC1 FRAS1 GALNT17 GINS3 GLIS3 GPC6 GPR149 HMCN1 HS3ST3A1 HS6ST3 IL1RAP IL1RAPL2 KIRREL3 LRRC4C MACROD2 NFATC2 P3H2 PCDH7 PDE4DIP PDZRN3 PLA2G4A PLEKHA5 SAMD4A SEMA3C SORCS1 SOX6 SPHKAP SYNPR TGFB2 TRPM3 XYLT1 ZNF804B
Column: Table_1.xlsx-Table_S3-Unnamed_3
Caption: See also in **Table S1**  Clinical information and snRNAseq quality parameters of processed/analyzed samples  Click here for additional data file

Genes (44): ABCA8 ACSBG1 ADAM23 ADGRB3 ANXA1 ARHGAP15 ASTN2 CAB39L CADM2 CCN2 CDH19 CHL1 CHST9 COL5A2 CREB5 CTNNAL1 DAB1 DST EFNA5 GRIK2 GRIK3 HS3ST3A1 HS6ST3 HUNK IL1RAPL2 KANK1 KCNH8 LMO3 LPAR1 LRRC7 LRRTM4 MDGA2 NKAIN2 NKAIN3 NLGN4X NRXN1 NRXN3 PCDH9 PTPRZ1 SAMD5 SCN7A SLC35F1 SOX6 XKR4
Column: Table_1.xlsx-Table_S3-Unnamed_4
Caption: See also in **Table S1**  Clinical information and snRNAseq quality parameters of processed/analyzed samples  Click here for additional data file

Genes (48): ARHGAP26 B4GALT1 BAIAP2 CA4 CAVIN2 CCDC85A CD9 CEACAM1 CHRM3 CRACDL DHRS3 DNASE1L3 EMCN EML1 EPAS1 FKBP5 FLT1 GALNT18 GFOD1 HIF3A HYAL2 IL4R ITGA9 KCNIP4 KLF7 LIFR LIMCH1 LNX1 MEIS2 MGAT4A MYRIP NOSTRIN PKHD1L1 PLAT PPP1R16B PTPRB PTPRM RASIP1 SEC14L1 SNED1 SPRY1 SRGN ST6GALNAC3 TACC1 TEK THSD4 TIMP3 ZBTB16
Column: Table_1.xlsx-Table_S3-Unnamed_5
Caption: See also in **Table S1**  Clinical information and snRNAseq quality parameters of processed/analyzed samples  Click here for additional data file

Genes (41): ADAM23 ADAMTSL1 ALK ARHGAP24 ARHGEF26 CDH6 CHST9 CSMD1 CSMD2 CTNNA3 CYP27C1 DPP10 FHDC1 FRMD5 GAS7 HMCN1 IKZF2 KCNMA1 KIRREL3 KLHL29 LRRC4C LRRC7 MACROD2 NAV2 NCAM1 NEGR1 NKAIN3 PLCE1 PTPRJ PTPRZ1 RASGEF1C SGCD SHC4 SHISA9 SLC35F1 SORCS1 SUGCT SYNPR ZNF536 ZNF804A ZNF804B
Column: Table_1.xlsx-Table_S3-Unnamed_6
Caption: See also in **Table S1**  Clinical information and snRNAseq quality parameters of processed/analyzed samples  Click here for additional data file

Genes (41): ABCA6 ABCA8 ADGRG6 ALDH1A1 ALK ANK2 ANK3 ARAP2 ARHGEF26 C10orf90 CFAP61 COL21A1 DGKB FRMD5 GAS7 GPM6B GRIA1 GRIK3 IL1RAPL1 INPP5F IQGAP2 LRP1B LSAMP MOXD1 NCAM1 NEGR1 NLGN1 PAPPA PPP2R2B PRIMA1 RALGPS2 RND3 ROR1 SAMHD1 SCN7A SHISA9 SLC35F1 ST6GALNAC5 TMEM178B TRIM9 ZNF536
Column: Table_1.xlsx-Table_S3-Unnamed_7
Caption: See also in **Table S1**  Clinical information and snRNAseq quality parameters of processed/analyzed samples  Click here for additional data file

Genes (48): ADAMTS19 AGBL4 CACNA1D CACNA2D3 CACNB2 CCSER1 CNTN1 CTNNA2 DBH DOCK3 DPP6 EML5 EML6 FAM163A FGF14 FMN2 GNG4 HDAC9 KCNQ5 MAGI2 MYT1L NALF1 PCBP3 PCDH15 PCLO PCSK2 PPFIA2 PRUNE2 PTPRN2 RALYL RBFOX1 RGS7 RIMBP2 RIMS2 ROBO1 RYR2 SLC18A1 SLC18A2 SLC24A2 SLC35F3 SNAP91 SRRM4 SYT1 TH TMEM132C UNC5C UNC79 VWA5B2
Column: Table_1.xlsx-Table_S3-Unnamed_8
Caption: See also in **Table S1**  Clinical information and snRNAseq quality parameters of processed/analyzed samples  Click here for additional data file

Genes (84): ADGRL3 ARHGAP22 ARHGAP26 ASTN1 ASTN2 BMPR1B C7 CACNA1B CACNA2D3 CDC42EP4 CDH11 CDH4 CHGA CHRM3 CHST15 CLSTN2 CNKSR3 CNTN3 CNTNAP5 COLGALT2 CREB5 CSGALNACT1 CSMD3 CYB561 DLGAP1 DMD DSCAML1 EBF1 ESRRG EYA1 EYA4 FHOD3 GALR1 GDAP1 GPC6 GREB1L GRIA3 JAKMIP1 KCNAB1 KCNB2 KCNH8 KCNIP1 KCNQ3 KCTD16 LRRTM3 LRRTM4 MAST4 MGAT4C MPPED2 NAV1 NAV2 NEBL NHS NKAIN3 NRP1 NTRK3 OPRM1 PDE1C PIEZO2 PLCL1 PLXNA4 PTPRO RAB27B RELN RET RGS16 RGS5 ROBO2 RPH3A SAMD5 SLIT3 SNTG1 SORCS1 SORCS3 SPOCK3 STRA6 SUSD4 SYNPO2 TAFA1 THSD7A TRHDE TSHZ2 USH2A ZNF365
Column: Table_1.xlsx-Table_S4-Unnamed_1
Caption: See also in **Table S1**  Clinical information and snRNAseq quality parameters of processed/analyzed samples  Click here for additional data file

Genes (95): ADAM23 ADGRV1 ANKRD11 APBA1 ARHGAP42 ATP8B1 CACNA1C CCDC6 CDC14B CLSTN3 CNTN4 CTNNA2 CTNNAL1 CUX1 DEPTOR DGKI DLG1 DPP6 EIF2AK3 EPB41L3 EPHA3 FAM135B FGF12 FMNL2 FNDC3B FRMD5 FSTL4 FYN GEM GLCCI1 GNA14 GOLGB1 GPM6A HYCC1 IQCJ-SCHIP1 KANK1 KCND2 KCNH7 KCNN3 KCNQ5 KIAA0513 KSR2 LARGE1 LINGO2 LRMDA LRRC4B METTL9 MICAL3 MSI2 MTCL1 MYO1D NAV3 NLGN4X NLGN4Y NRG3 NRXN1 NTNG2 PARD3 PCDH15 PDE10A PDE3A PDE4D PDS5B PHACTR1 PMEPA1 PTPRD RAB7A RALYL RAPGEF4 RNF152 ROBO1 RYR2 SAMD12 SERGEF SH3RF3 SLC16A10 SLC2A3 SOBP SRRM2 SRRM4 ST3GAL6 STAT3 TANC2 TBC1D4 TBL1X TENM2 TLL1 TMEM132C UNC5D USP9Y UTY XYLT1 ZMAT4 ZNF516 ZNF536
Column: Table_1.xlsx-Table_S4-Unnamed_2
Caption: See also in **Table S1**  Clinical information and snRNAseq quality parameters of processed/analyzed samples  Click here for additional data file

Genes (48): ADAMTS19 AFF3 ALCAM ANO4 BMPR1B CACNA2D3 CCSER1 CNTN1 DLC1 DLG1 EGFLAM EML5 FGF12 FGF14 FRMD4B GALNT13 GPM6A GRID1 GRID2 GRIK2 GRIP1 HCN1 ITPR1 KCNH5 KCNH7 KCNQ5 LSAMP MACROD2 MAGI1 MAGI2 MYO1D NAV3 NRG1 PCDH15 PCDH9 PCSK2 PLCB1 PLCB4 PPFIA2 RALYL RBFOX1 ROBO1 ROBO2 SORBS2 SPTBN1 TENM2 UNC5C VAT1L
Column: Table_1.xlsx-Table_S5-Unnamed_1
Caption: See also in **Table S1**  Clinical information and snRNAseq quality parameters of processed/analyzed samples  Click here for additional data file

Genes (47): ADCY2 ANK2 ANK3 BMPR1B CACNA1A CACNA1C CCSER1 CHGB CREB5 DCLK1 DGKI DLC1 DLG2 ELAVL4 EPB41L3 ETV1 FGF14 FHOD3 GRM7 HDAC9 KCNB2 KCNIP4 MAP3K5 MAST4 NRG1 NRXN3 NTNG1 PCDH9 PDE1C PLCB1 PRKD1 PRKN PRR16 RAPGEF4 RBFOX1 ROBO1 ROBO2 RORA SCG2 SDK1 SLC24A2 SLC38A11 SLC4A10 SORCS1 TMEM132D UNC5C UNC5D
Column: Table_1.xlsx-Table_S5-Unnamed_2
Caption: See also in **Table S1**  Clinical information and snRNAseq quality parameters of processed/analyzed samples  Click here for additional data file

Genes (47): ADAMTS19 ALCAM ARHGEF3 BMPR1B CACNA1D CACNA2D3 CADM2 CCSER1 CDH2 CHGB CLSTN2 CTNNA2 DLG2 DPP6 EGFLAM EML5 FGF14 FHOD3 FKBP5 GREB1L HDAC9 KCNH5 LDLRAD4 LRRC4C MAGI1 MAGI2 MAP3K5 NALF1 NLGN1 PCSK2 PPFIA2 RALYL RBFOX1 RGS7 ROBO1 ROBO2 SDK1 SGCD SLC24A2 SNTG1 STAC SYN2 SYT1 TSHZ2 UNC5C VAT1L ZBTB20
Column: Table_1.xlsx-Table_S5-Unnamed_3
Caption: See also in **Table S1**  Clinical information and snRNAseq quality parameters of processed/analyzed samples  Click here for additional data file

Genes (36): ADGRL3 ASTN2 CACNA2D3 CACNB2 CCSER1 CNTNAP5 CTNNA3 DIP2C DMD DSCAML1 EML6 FGF14 GDAP1 GRID1 HDAC9 JAKMIP1 KCNH8 KCNIP1 LRRTM3 NEBL NOS1AP NRP1 PCDH9 PDE4B PLCL1 RELN RET RGS7 RNLS ROBO2 RYR2 SGCD SLC35F3 SLIT3 STRA6 ZNF365
Column: Table_1.xlsx-Table_S5-Unnamed_4
Caption: See also in **Table S1**  Clinical information and snRNAseq quality parameters of processed/analyzed samples  Click here for additional data file

Genes (42): CACNA1B CACNA2D3 CDH4 CHGA CHGB CHRM3 CHST15 CREB5 DLG2 DLK1 DMD DPP6 EML5 FGF14 FHOD3 GPC6 HDAC9 IGF1R JAKMIP1 KCNB2 KCNQ3 NALF1 NAV2 NRG3 NRXN3 OPRM1 PDE10A PRKN RBFOX1 RET RGS5 ROBO2 RYR2 SAMD5 SLIT3 SNTG1 SORCS1 STRA6 TMEM132D TSHZ2 UNC5C USH2A
Column: Table_1.xlsx-Table_S5-Unnamed_5
Caption: See also in **Table S1**  Clinical information and snRNAseq quality parameters of processed/analyzed samples  Click here for additional data file

Genes (46): APOLD1 ATAD2 ATAD5 BRCA1 BRCA2 BRIP1 CDC45 CENPF CENPI CENPK CENPP CENPU CEP128 CEP152 CHAF1A DIAPH3 DTL EZH2 FAM111B FANCA FANCI GLYATL2 HELLS KIF15 LAMA3 LIG1 MELK MMS22L NCAPG NSD2 NUSAP1 POLA1 POLA2 POLE POLQ PRIM2 RAD51AP1 RFC3 SYNE2 UHRF1 VRK1 WDR62 WDR76 ZGRF1 ZNF367 ZNF730
Column: Table_1.xlsx-Table_S5-Unnamed_6
Caption: See also in **Table S1**  Clinical information and snRNAseq quality parameters of processed/analyzed samples  Click here for additional data file

Genes (44): ANK3 BABAM2 CACNA1C CACNA2D3 CCSER1 CTNNA2 DGKB DLC1 DLG2 DPP6 FHIT GALNT18 GRIA4 GRIP1 HDAC9 KCNIP4 KCNQ5 LDLRAD4 LINGO2 MSI2 NALF1 NELL2 NRG1 NRG3 NRXN1 PCDH15 PRUNE2 PTPRK RALYL RAPGEF4 RBFOX1 RIMBP2 ROBO1 ROR2 SLC35F3 SLC4A10 SORBS2 SOX5 SRRM4 SYT1 TBL1X TMEM132C XYLT1 ZBTB20
Column: Table_1.xlsx-Table_S5-Unnamed_8
Caption: See also in **Table S1**  Clinical information and snRNAseq quality parameters of processed/analyzed samples  Click here for additional data file

Genes (43): ANKRD11 ARFGEF3 AUTS2 CACNA1C CDC14B CHGB CTNNAL1 DPP6 FAM163A FMNL2 FNDC3A GAB2 GCH1 GEM GNAS HOMER1 IGF1R IRS2 KCNMA1 LONRF2 MSI2 NCKAP5 NR4A1 NR4A2 NRXN3 PAM PDE10A PDE3A PTPRN2 RIMBP2 RYR2 SIK2 SLC18A2 TENT5A TH TRAPPC9 TTC39C UNC13A USP36 XYLT1 ZDBF2 ZNF331 ZNF536
Column: Table_1.xlsx-Table_S5-Unnamed_9
Caption: See also in **Table S1**  Clinical information and snRNAseq quality parameters of processed/analyzed samples  Click here for additional data file

Genes (46): AUTS2 CACNA1C CACNB2 CNTN1 CTNNA2 CUX1 DGKB DLC1 DOCK4 DPP6 EGFLAM ELMO1 EPB41L3 GLCCI1 GNAS GRK5 HDAC9 KCNQ5 MAGI2 MSI2 NALF1 NAV3 NRG1 NRXN1 PCDH15 PCLO PCSK2 PDE10A PDE4D PPP1R9A PRUNE2 PTPRN2 RALYL RBFOX1 RGS7 RORA RYR2 SIK2 SLC18A1 SLC35F3 SRRM4 ST18 SYT1 TBL1X TENM3 XYLT1
Column: Table_1.xlsx-Table_S5-Unnamed_10
Caption: See also in **Table S1**  Clinical information and snRNAseq quality parameters of processed/analyzed samples  Click here for additional data file

Paper: PMC9421253
